Source: Rummagene, which extracts columns of genes from supplementary tables. Genes are given as human symbols even where the study used another organism, and not in the table's order.

Genes (182): CDH2, CDV3, PLSCR1, EHD1, BAZ1A, CEBPB, CTSD, NFKB2, ANXA1, DPYSL3, EHD2, ACTA2, TUBA4A, LGALS3BP, DBN1, ADD1, CD47, ZNF185, RCC2, KDM2A, UCK2, DHCR24, IFI16, ALDH7A1, KANK2, HDGF, SAMHD1, DTX3L, PSMB10, ITGA3, RIPOR1, PSME2, NEDD4L, NFKB1, ARHGEF2, P4HA2, OGFR, PLOD2, IRF9, ADAR, FLOT1, HELZ2, ATG9A, PALM2AKAP2, HLA-B, CDK6, SDHA, LRP1, EPS8L2, PFN2, P3H2, GBP1, TPM1, PPP1R18, AKR1B1, IFI35, STAT1, ERAP1, AKAP12, PRPS1, PTK7, CKAP4, EPHX1, AHNAK, BAIAP2, PPME1, ACO1, BID, NR2F2, ANPEP, FSCN1, UTRN, SEC22B, ITGA1, ANXA11, SOD2, RCN3, GTF2I, EZR, PAPSS2, COL18A1, DNPEP, CRYAB, PML, CNTNAP1, DNAJA1, B2M, LMNA, CNOT12, TAP2, LAMB1, CPD, UBE2S, LAP3, KRT18, IRGQ, TAPBP, KRT8, PLEC, ISG15, TNS1, PDCD5, ESYT2, NAMPT, SQOR, SMTN, ESD, TAP1, SLC43A3, OPTN, THBS1, PGM3, LOXL2, ABCF1, TPM2, PNPT1, IDH1, VIM, FGF2, SEC16A, ATP2A2, ABLIM3, LGALS3, MCM2, PARP14, CYB5A, MYO18A, RRM1, ICAM1, OAT, DDX21, FLNC, COXFA4, PALLD, TFRC, OTUD4, LOX, COL1A2, FHL1, COL1A1, NIBAN1, PXDN, SP100, FNDC3B, DPYSL2, MYOF, RFTN1, PDLIM4, DSP, SUN1, KRT7, RIN1, TNFAIP2, NUP153, CD82, KIF20A, SORT1, ENG, MRC2, EIF2AK2, HYOU1, TRIM25, PSME1, STAT2, HSPA5, PPIF, SQSTM1, SLC39A14, G6PD, MSN, LMO7, FLNA, SERPINB8, ITGA5, CD44, PAPSS1, BCAM, TJP2, UBE2L6, SDCBP, EPPK1, EGFR
Column: 12974_2018_1371_MOESM5_ESM.xlsx-Table_S1-Unnamed_1
Caption: significantly changing proteins were selected after statistical analysis (for full list see Additional file **5**)  List of proteins that were found significantly changing (FDR < 0.05, |FC| > 1.2) under at least one condition (TNF, IL-1β, and LPS). (XLSX 33 kb)

Paper: PMC6267034
